Paper: PMC6006415
Source: Rummagene, which extracts columns of genes from supplementary tables. Genes are given as human symbols even where the study used another organism, and not in the table's order.

Column: ol-16-01-0083.nxml--Gene
Caption: 2 mM glutamine (Sangon Biotech Co., Ltd., Shanghai, China). Polymerase chain reaction (PCR) primers (**Table I**)  Primers in the present studyCA9NDUFA4L2HRGKCNJ1KNG1UMODCOPS7B
Genes (7): CA9 COPS7B COXFA4L2 HRG KCNJ1 KNG1 UMOD
